Paper: PMC11808878
Source: Rummagene, which extracts columns of genes from supplementary tables. Genes are given as human symbols even where the study used another organism, and not in the table's order.

Column: bmjopen-15-2-s001.docx-2-
Genes (19): FAU, HTR1E, PSMD1, RPS13, RPS15, RPS16, RPS17, RPS18, RPS19, RPS20, RPS21, RPS23, RPS24, RPS25, RPS26, RPS27, RPS28, RPS29, RPS5
